Gene lists read by software from the paper's tables and supplementary files (Rummagene). Names were converted to human gene symbols, whatever the organism studied; row order is not kept.

Genes (11): MT-ND3, ECHS1, MT-ATP6, MT-ND5, COQ2, ACAD9, MPV17, BOLA3, COQ4, NDUFA1, SURF1
Column: biomolecules-15-00038.nxml-Table_1-DNA_Mutation

Paper: PMC11764390
